Paper: PMC11175099
Source: Rummagene, which extracts columns of genes from supplementary tables. Genes are given as human symbols even where the study used another organism, and not in the table's order.

Column: nutrients-16-01627.nxml-Table_1-Gene
Genes (11): ANKS1B, H3C4, HIKESHI, MAF, NRXN3, PCDH15, SAMD4A, SPATA13, STXBP6, TRABD2B, ZNF320
